Paper: PMC9515174
Source: Rummagene, which extracts columns of genes from supplementary tables. Genes are given as human symbols even where the study used another organism, and not in the table's order.

Column: 42003_2022_Article_3980.nxml--Gene
Caption: revealed themselves to be causes for muscular dystrophies and progressive dilated cardiomyopathy (DCM) (Table **1**)  Overview of mutations in DGC components and integrins that cause distinct forms of muscular dystrophyDeletionsDMDDuplicationsPoint MutationsLARGEFKRPFCMDDAG1POMT1InsertionsSGCBSGCAITGA7
Genes (9): DAG1, DMD, FKRP, FKTN, ITGA7, LARGE1, POMT1, SGCA, SGCB
